Paper: PMC7883485
Source: Rummagene, which extracts columns of genes from supplementary tables. Genes are given as human symbols even where the study used another organism, and not in the table's order.

Column: fendo-11-601627.nxml--Gene_protein
Caption: of genes/proteins involved lipophagy and its association with NAFLD development and progression (summarized in **Table 1**)  Lipophagy (associated) genes/proteins that are associated with NAFLDIRGMRubiconCD36FIP200LC3A/B-II ATG16L1p62LAMP3ATP6A1ATP6A2TMEM199CCDC115VMA21GNMTATG5ATG7ATG14PLD1SOD1TFEBLC3 II/I
Genes (11): ATG5, ATP6V1A, CD36, GNMT, IRGM, LAMP3, PLD1, RB1CC1, SOD1, TFEB, VMA21
